Gene lists read by software from the paper's tables and supplementary files (Rummagene). Names were converted to human gene symbols, whatever the organism studied; row order is not kept.

Genes (692): AAK1 ABL1 ABL2 ACVR1 ACVR1B ACVR1C ACVR2A ACVR2B ACVRL1 ADCK2 ADCK5 ADK ADPGK AGK AK1 AK2 AK3 AK5 AK7 AK8 AKAP12 AKAP14 AKAP7 AKAP8 AKAP8L AKT1 AKT2 AKT3 ALDH18A1 ALK ALPK1 ALPK2 ALPK3 AMHR2 ANKK1 ARAF ASB10 ATM ATMIN ATR AURKA AURKAIP1 AURKB AURKC AXL BCKDK BLK BMP2K BMPR1A BMPR1B BMPR2 BMX BRAF BRSK1 BRSK2 BTK BUB1 BUB1B CALM1 CALM2 CALM3 CAMK1 CAMK1D CAMK1G CAMK2A CAMK2B CAMK2D CAMK2G CAMK2N1 CAMK4 CAMKK1 CAMKK2 CAMKV CASK CAVIN3 CD2 CDC42BPA CDC42BPB CDC42BPG CDC42SE2 CDC7 CDK10 CDK11B CDK12 CDK13 CDK14 CDK15 CDK16 CDK17 CDK18 CDK19 CDK2 CDK20 CDK3 CDK4 CDK5 CDK6 CDK7 CDK8 CDK9 CDKL1 CDKL2 CDKL3 CDKL4 CDKL5 CERK CERT1 CHEK1 CHEK2 CHKA CHUK CIB1 CIB4 CILK1 CIT CKB CKM CKMT1B CKMT2 CLK1 CLK2 CLK3 CLK4 CMPK1 CNKSR1 CNKSR3 COASY COQ8B CRIM1 CSF1R CSK CSNK1A1 CSNK1A1L CSNK1D CSNK1E CSNK1G1 CSNK1G2 CSNK1G3 CSNK2A1 CSNK2A2 DAPK1 DAPK2 DAPK3 DCAKD DCK DCLK1 DCLK2 DCLK3 DDR1 DDR2 DGKA DGKB DGKD DGKE DGKG DGKH DGKI DGKK DGKQ DGKZ DGUOK DMPK DNAJC6 DOK1 DSTYK DTYMK DYRK1A DYRK1B DYRK2 DYRK3 DYRK4 EEF2K EGFR EIF2AK1 EIF2AK2 EIF2AK3 EIF2AK4 EPHA1 EPHA10 EPHA2 EPHA3 EPHA4 EPHA5 EPHA6 EPHA7 EPHA8 EPHB1 EPHB2 EPHB3 EPHB4 EPHB6 ERBB2 ERBB3 ERBB4 ERN1 ERN2 ETNK1 ETNK2 FASTK FCSK FER FES FGFR1 FGFR2 FGFR3 FGFR4 FGFRL1 FGGY FGR FLT1 FLT3 FLT4 FN3K FRK FYN GAK GALK1 GALK2 GCK GCKR GK GK2 GK5 GLYCTK GNE GRIP2 GRK1 GRK2 GRK3 GRK4 GRK5 GRK6 GRK7 GSAP GSK3A GSK3B GUK1 HASPIN HCK HGS HIPK1 HIPK2 HIPK3 HIPK4 HK1 HK2 HK3 HKDC1 HUNK IGF1R IGFN1 IGSF22 IKBKB IKBKE IKBKG ILK INSR INSRR IP6K1 IP6K2 IP6K3 IPMK IPPK IQCH IRAK1 IRAK2 IRAK3 IRAK4 ITK ITPK1 ITPKA ITPKB ITPKC JAK1 JAK2 JAK3 KDR KHK KIT KSR1 KSR2 LAMTOR3 LATS1 LATS2 LCK LIMK1 LIMK2 LMTK1 LMTK2 LMTK3 LRPPRC LRRK1 LRRK2 LTK LY6G5B LYN MADD MAGI1 MAGI2 MAGI3 MAK MAP2K1 MAP2K2 MAP2K3 MAP2K4 MAP2K5 MAP2K6 MAP2K7 MAP3K1 MAP3K10 MAP3K11 MAP3K12 MAP3K13 MAP3K14 MAP3K15 MAP3K19 MAP3K2 MAP3K20 MAP3K3 MAP3K4 MAP3K5 MAP3K6 MAP3K7 MAP3K7CL MAP3K8 MAP3K9 MAP4K1 MAP4K2 MAP4K3 MAP4K4 MAP4K5 MAPK1 MAPK10 MAPK11 MAPK12 MAPK13 MAPK14 MAPK15 MAPK3 MAPK4 MAPK6 MAPK7 MAPK8 MAPK9 MAPKAPK2 MAPKAPK3 MAPKAPK5 MARK1 MARK2 MARK3 MARK4 MAST1 MAST2 MAST3 MASTL MATK MELK MERTK MET MFHAS1 MINK1 MKNK1 MKNK2 MLKL MORN1 MOS MPP1 MPP2 MPP3 MPP4 MPP7 MRC2 MST1R MTOR MUSK MVK MYLK MYLK2 MYLK3 MYLK4 NADK NAGK NEK1 NEK10 NEK11 NEK2 NEK3 NEK4 NEK5 NEK6 NEK7 NEK8 NEK9 NLK NME1 NME2 NME3 NME4 NME5 NME6 NME7 NME8 NME9 NMRK1 NMRK2 NRBP1 NRBP2 NRGN NRK NTPCR NTRK1 NTRK2 NTRK3 NUAK1 NUAK2 OXSR1 PACSIN1 PACSIN2 PACSIN3 PAK1 PAK2 PAK3 PAK4 PAK5 PAK6 PALS1 PANK1 PANK2 PANK3 PANK4 PAPSS1 PAPSS2 PASK PBK PCM1 PDGFRA PDGFRB PDGFRL PDIK1L PDK1 PDK2 PDK3 PDK4 PDPK1 PDXK PFKL PFKM PFKP PGK1 PGK2 PHKG1 PHKG2 PI4K2A PI4K2B PI4KA PI4KB PICK1 PIK3AP1 PIK3C2A PIK3C2B PIK3C2G PIK3C3 PIK3CA PIK3CB PIK3CD PIK3CG PIK3R3 PIK3R4 PIM1 PIM2 PIM3 PINK1 PIP4K2A PIP4K2B PIP4K2C PIP5K1A PIP5K1B PIP5K1C PIP5KL1 PKLR PKM PKMYT1 PKN1 PKN2 PKN3 PLK1 PLK2 PLK3 PLK4 PLXNA1 PLXNA2 PLXNA3 PLXNA4 PLXNB1 PLXNB2 PLXNB3 PLXNC1 PLXND1 PMVK PNCK PNKP PRKAA1 PRKAA2 PRKACA PRKACB PRKACG PRKCA PRKCB PRKCD PRKCE PRKCG PRKCH PRKCI PRKCQ PRKCSH PRKCZ PRKD1 PRKD2 PRKD3 PRKDC PRKG1 PRKG2 PRKX PRP4K PRPS1 PRPS1L1 PRPS2 PRPSAP1 PRPSAP2 PSKH1 PSKH2 PTCD2 PTK2 PTK2B PTK6 PTK7 PXK RAF1 RBKS RET RFK RIOK1 RIOK2 RIOK3 RIPK1 RIPK2 RIPK3 RIPK4 RNASEL ROCK1 ROCK2 ROR1 ROR2 ROS1 RP2 RPS6KA1 RPS6KA2 RPS6KA3 RPS6KA4 RPS6KA5 RPS6KA6 RPS6KB1 RPS6KB2 RPS6KC1 RPS6KL1 RYK SBK1 SCGB2A1 SCYL1 SCYL2 SCYL3 SGK1 SGK2 SGK3 SH3BP4 SH3BP5 SH3BP5L SHPK SIK1 SIK2 SIK3 SKAP1 SKP2 SLAMF6 SLK SMG1 SNRK SNX16 SPHK1 SPHK2 SRC SRMS SRPK1 SRPK2 SRPK3 STAP1 STAP2 STK10 STK11 STK11IP STK16 STK17A STK17B STK24 STK25 STK26 STK3 STK32A STK32B STK32C STK33 STK35 STK36 STK38 STK38L STK39 STK4 STK40 STKLD1 STRADA STRADB STYK1 SYK TAB2 TAF1 TAF1L TAOK1 TAOK2 TAOK3 TBK1 TEC TEK TESK1 TESK2 TEX14 TGFBR1 TGFBR2 TIE1 TK1 TK2 TKFC TLK1 TLK2 TNIK TNK1 TNK2 TNNI3K TPD52L3 TPK1 TPR TRAF3IP3 TRIB1 TRIB2 TRIB3 TRRAP TSKS TSSK1B TSSK2 TSSK3 TSSK4 TSSK6 TTBK1 TTBK2 TTC33 TTK TWF1 TWF2 TXK TYK2 TYRO3 UCK1 UCK2 UCKL1 UHMK1 ULK1 ULK2 ULK3 ULK4 VRK1 VRK2 VRK3 WEE1 WHR1 WNK1 WNK2 WNK3 WNK4 XYLB YES1 ZAP70 ZC3HC1 ZMYND8
Column: crc-24-0274_table_s1_suppst1.xlsx-S1A_-_Kinomes_1_2-Unnamed_2; crc-24-0274_table_s1_suppst1.xlsx-S1A_-_Kinomes_1_2-Active_siRNA_3_meet_standard_deviation_1_55D; crc-24-0274_table_s1_suppst1.xlsx-S1A_-_Kinomes_1_2-RSA_analysis

Genes (326): A2M ADAM19 AGAP3 AIRE AKIRIN2 ALCAM ALDOB AMBN AMPH AP1B1 AP2B1 APEX1 ARHGAP27 ARID1A ARRB1 ATG4B ATXN1 AURKA BAG3 BBS10 BET1L BUB1B BUD13 BUD31 C2 CABP1 CABP4 CACNA1C CAMP CAPN10 CCNB1IP1 CCT2 CCT4 CCT7 CCT8 CD1E CD40LG CDC27 CDC40 CDC45 CDC7 CDCA5 CDH2 CDR2 CDSN CDX1 CENPH CERS2 CHD7 CHEK1 CHUK CKAP5 CLASRP CLEC4F CLIP1 CLK1 CLTCL1 COL4A5 CPSF6 CREBBP CRTC1 CSE1L CSF2 CSF3R CSGALNACT1 CSNK1A1 CUL1 DARS1 DDIT4 DDOST DEDD2 DNAJC13 DNAJC8 DPF2 DSN1 DTL DYNLT1 DYSF EHD2 EIF4G1 ELOC ELOVL6 ESAM ETS1 F2RL3 F7 FAM32A FASTK FBXO5 FBXW4 FHL1 FKBP9 FOXA1 FOXD1 FOXD2 FOXF1 FOXI1 FUBP1 FUNDC2 FYN FZD1 FZD6 GALR2 GATA1 GATAD2A GCNT1 GIGYF2 GJB1 GNAQ GON4L GPN1 GRIP1 GRM2 GSPT1 HAUS1 HAUS2 HAUS6 HAUS8 HLX HNF1B HSD17B12 HSPA5 HSPBP1 HTT IBTK IFNA8 IGFBP5 IK IKBKG IL17A IL20RB IL5 INTS6 IPO8 IRF6 ISOC1 IST1 ITGA3 ITGA4 ITGAM JAGN1 KANSL1 KAT6A KCNA10 KCNMA1 KCTD18 KEAP1 KLF1 KMT5A KNL1 KPNB1 L3MBTL4 LAMA2 LAMB1 LAMC1 LDOC1 LGALS4 LIN9 LIPT1 LMAN1 LPXN LUC7L3 MAD2L1 MAP3K8 MCM4 MCPH1 MFAP1 MIIP MMP9 MORF4L2 MPL MRPL46 MRPS7 MT4 MXD1 MZF1 NCKIPSD NCOR1 NDC80 NEK7 NFKB1 NID2 NKD1 NOD1 NOTCH2 NR3C1 NUF2 OCLN OTUD7B P2RY6 PCID2 PDIA3 PEG10 PFKM PGAM2 PHF5A PIK3R3 PLA2G7 PLAAT4 PLAGL1 PLK1 PLOD2 PLRG1 POLA1 POLD1 POLD4 POU5F1 PPIA PPIE PPP1R10 PPP1R12C PPP2CA PPP2R5D PPWD1 PRKAR2B PRKCG PRKD1 PRMT1 PRTN3 PSMC1 PZP RAC1 RAG1 RALGDS RAN RAP2A RASA2 RBBP5 RBBP8 RBM25 RBP1 RBX1 RDH16 RELA RELB RIPK1 RNASE1 RNF113B RNF185 RPA1 RPRD1B RPS6KA2 RPUSD2 RRAS2 RYBP SALL2 SCN5A SERPINF2 SFPQ SH3BP4 SKA1 SKA2 SKA3 SLC25A28 SLC39A7 SMAD3 SMAD5 SMARCD1 SMU1 SON SPC24 SPC25 SPDYA SPRR2B SPSB1 SPTLC1 SRRM2 ST6GAL2 STK4 SYT7 TACC1 TBCB TBX3 TCP1 TFDP1 TFDP2 TFIP11 TGFBR2 THNSL2 THOC1 TINAGL1 TLR2 TLR4 TMEM229B TNFRSF1A TOP3B TPR TRADD TRIM52 TSC22D3 TTK TUBA1B TYMS TYW1 UBAP1 UBL5 UBQLN1 UGDH UMOD UPF1 USF1 USP32 VHL VSIG2 VSNL1 VTI1B VWF WDR70 WEE1 WNT9B WSB2 XAB2 YJU2B YY1 ZBTB6 ZC3H12C ZC3H13 ZC3H18 ZFAND1 ZFP42 ZIC1 ZNF382 ZNF408 ZNF484 ZNF598 ZP3
Column: crc-24-0274_table_s3_suppst3.xlsx-S3A_Prim-Secondary_siRNA_Level-SYMBOL

Genes (332): A2M ACP7 ADAM19 AGAP3 AIRE AKIRIN2 ALCAM ALDOB AMBN AMPH AP1B1 AP2B1 APEX1 ARHGAP27 ARID1A ARRB1 ATG4B ATXN1 AURKA BAG3 BBS10 BET1L BUB1B BUD13 BUD31 C2 C5orf63 CABP1 CABP4 CACNA1C CAMP CAPN10 CCNB1IP1 CCT2 CCT4 CCT7 CCT8 CD1E CD40LG CDC27 CDC40 CDC45 CDC7 CDCA5 CDH2 CDK1 CDR2 CDSN CDX1 CENPH CERS2 CHD7 CHEK1 CHUK CKAP5 CLASRP CLEC4F CLIP1 CLK1 CLTCL1 COL4A5 CPSF6 CREBBP CRTC1 CSE1L CSF2 CSF3R CSGALNACT1 CSNK1A1 CUL1 DARS1 DDIT4 DDOST DDX39B DEDD2 DNAJC13 DNAJC8 DPF2 DSN1 DTL DYNLT1 DYSF EHD2 EIF4G1 ELOC ELOVL6 ESAM ETS1 F2RL3 F7 FAM32A FASTK FBXO5 FBXW4 FHL1 FKBP9 FOXA1 FOXD1 FOXD2 FOXF1 FOXI1 FUBP1 FUNDC2 FYN FZD1 FZD6 GALR2 GATA1 GATAD2A GCNT1 GIGYF2 GJB1 GNAQ GON4L GPN1 GRIP1 GRM2 GSPT1 HAUS1 HAUS2 HAUS6 HAUS8 HLX HNF1B HSD17B12 HSPA5 HSPBP1 HTT IBTK IFNA8 IGFBP5 IK IKBKG IL17A IL20RB IL5 INTS6 IPO8 IRF6 ISOC1 IST1 ITGA3 ITGA4 ITGAM JAGN1 KANSL1 KAT6A KCNA10 KCNMA1 KCTD18 KEAP1 KLF1 KMT5A KNL1 KPNB1 L3MBTL4 LAMA2 LAMB1 LAMC1 LDOC1 LGALS16 LGALS4 LIN9 LIPT1 LMAN1 LPXN LUC7L3 MAD2L1 MAP3K8 MARS1 MCM4 MCPH1 MFAP1 MIIP MMP9 MORF4L2 MPL MRPL46 MRPS7 MT4 MXD1 MZF1 NCKIPSD NCOR1 NDC80 NEK7 NFKB1 NID2 NKD1 NOD1 NOTCH2 NR3C1 NUF2 OTUD7B P2RY6 PCID2 PDIA3 PEG10 PFKM PGAM2 PHF5A PIK3R3 PLA2G7 PLAAT4 PLAGL1 PLK1 PLOD2 PLRG1 POLA1 POLD1 POLD4 POU5F1 PPIA PPIE PPP1R10 PPP1R12C PPP2CA PPP2R5D PPWD1 PRKAR2B PRKCG PRKD1 PRMT1 PRTN3 PSMC1 PZP QARS1 RAC1 RAG1 RALGDS RAN RAP2A RASA2 RBBP5 RBBP8 RBM25 RBP1 RBX1 RDH16 RELA RELB RIPK1 RNASE1 RNF113B RNF185 RPA1 RPRD1B RPS6KA2 RPUSD2 RRAS2 RYBP SALL2 SCN5A SERPINF2 SFPQ SH3BP4 SKA1 SKA2 SKA3 SLC25A28 SLC39A7 SMAD3 SMAD5 SMARCD1 SMU1 SON SPC24 SPC25 SPDYA SPRR2B SPSB1 SPTLC1 SRRM2 ST6GAL2 STK4 SYT7 TACC1 TBCB TBX3 TCP1 TFDP1 TFDP2 TFIP11 TGFBR2 THNSL2 THOC1 TINAGL1 TLR2 TLR4 TMEM229B TNFRSF1A TOP3B TPR TRADD TRIM52 TSC22D3 TTK TUBA1B TYMS TYW1 UBAP1 UBL5 UBQLN1 UGDH UMOD UPF1 USF1 USP32 VHL VSIG2 VSNL1 VTI1B VWF WDR70 WEE1 WNT9B WSB2 XAB2 YJU2B YY1 ZBTB6 ZC3H12C ZC3H13 ZC3H18 ZFAND1 ZFP42 ZIC1 ZNF382 ZNF408 ZNF484 ZNF598 ZP3
Column: crc-24-0274_table_s3_suppst3.xlsx-S3B_Gene_Level_CSA-Symbol

Paper: PMC11541648
